Gene lists read by software from the paper's tables and supplementary files (Rummagene). Names were converted to human gene symbols, whatever the organism studied; row order is not kept.

Genes (1746): PSMC1, MT2A, C11orf98, UBL7, HELB, VASP, AOAH, PTPN2, RASSF7, USP9Y, NDUFB4, FBH1, GSTK1, ZBTB25, GRN, RGS1, GTF3C6, SNX17, ACP5, GRINA, PALM2AKAP2, NAAA, DENND4A, SOCS3, SESN3, PCED1B, UBASH3A, CENPK, RAN, SOS1, LRRFIP1, SORBS3, CD69, NKG7, ACAA2, MAD2L2, TSEN54, GYG1, PSMD4, CD81, ZNHIT1, ZFC3H1, SMC3, MAL, RNF19A, PIH1D1, EMC7, CORO1A, ANTXR2, GCHFR, TPST2, DGLUCY, NINJ1, SHFL, MLLT3, ATP5MK, CDK9, HMGB1, CYCS, H1-3, IKZF3, CXCR3, BACC1, KIF22, RBM38, RTF2, RHBDD2, CFL1, SLC25A5, THOC3, NT5C3A, UXS1, BIN2, SUPT3H, EIF4E3, GAPDH, TPM3, TCIRG1, SOCS1, SYTL1, CALM3, CALR, PRKACB, RFTN1, NTAN1, ATP5F1B, TRANK1, OXNAD1, S1PR1, EMP3, PSMD9, DHFR, CASP1, CNTRL, RNF181, STAT5A, SPCS2, SND1, GPX1, GPCPD1, TSPYL1, RBM42, POLR2G, H2AJ, PLEKHO1, GIMAP7, FKBP5, ANXA6, DNPH1, U2AF1L4, CLIC1, P2RY10, ESYT1, NDUFB1, CYLD, PPP1R10, NCR3, TBCC, UBB, SPN, TSHZ2, OTULINL, TMOD3, GNG2, TRAM1, LAP3, CCNL1, RAPGEF6, STRAP, IVNS1ABP, ANKRD12, NPHP3, EIF3I, RAB8A, NCOA3, DOCK9, EIF4H, NDUFB5, IFT25, P2RY8, GIMAP4, OGFR, HMGN1, CHST12, GPR183, TMEM258, HILPDA, TTC39C, PABPC4, EVI2B, TMEM63A, ECHS1, OCIAD2, CCNQ, TNFSF12, RBMS1, PGAM1, BBC3, HCST, FAM107B, MSN, PRKCA, ITGAL, EDEM3, ERO1A, IRF9, MAP3K1, ZEB1, CAPN7, SHKBP1, ANKZF1, NCKAP1L, PLIN2, BCL7C, PSIP1, BOLA3, SLC71A1, TCEA3, NAP1L4, GSDMD, SELL, NSD3, TPM4, CMTM6, LDHA, RALA, PRDX5, ZNF706, CNOT8, NPC2, SYNE1, NDUFA12, GBP4, TXN2, NDUFB3, PTMA, IMP3, VMP1, AK4, SLC35D2, AIP, JUNB, BNIP3L, RNASEK, DERL1, PGK1, ZNF638, IDH3G, OXLD1, DCTN2, NME4, ROMO1, SLC9A9, MAPK1, NBDY, PPA1, ZC3HAV1, UBE2V1, RIPOR2, PPM1K, SAT1, FAM177A1, BCL3, MCUB, CD63, ZNF101, KDM3A, RTF1, XCL1, CYBA, PDE4D, MKRN1, ZNFX1, MPI, CRTAP, MAP2K2, E2F4, TMF1, TMSB10, ARPC5L, TNIP1, PARP12, STAM, EMB, SRM, C1QBP, SLC50A1, SEC11A, TBCA, RAB11A, PRDM2, TRABD2A, FLOT1, SH3BGRL3, CITED4, JAML, DNAJC1, PRKX, ATP5MC2, EXOSC1, SNRPA, RHOH, ELAVL1, RNF114, CREBRF, SUPT4H1, PRPF6, MAPK1IP1L, IL6ST, SYNE2, RPA3, SERPINB1, SMS, BRWD1, COA1, TUBA1C, SNRPD1, LGALS3, PCNX1, ARID5A, RALY, PSMA2, ORAI1, HNRNPC, DIP2A, CCR7, PNPLA2, UQCRC1, SLC25A39, NMI, RHOA, RBBP4, PARP9, NCK1, ITM2A, EBPL, ABLIM1, VAV3, ISG20, COX17, SDF2L1, FDFT1, TMEM106B, MID1IP1, MPG, ETFB, TACC3, URM1, WDR1, ACAA1, RNASEH2B, FXYD1, CXCR6, PXN, ANKRD10, CFLAR, NABP1, NLRC5, ANK3, ECH1, NDUFC2, SRRM1, XRN2, ARL2, RGS19, LGALS3BP, PLSCR3, ALDOA, PSMB1, MAP4K2, SH2D1A, FABP5, TMEM134, ARL6IP1, ZFAND6, CKS1B, BRK1, PPP1R18, ITM2C, PDIA3, TMEM203, UBE2R2, CAPZB, MAP2K3, SMG1, PSMB10, COPZ1, RNF138, ATG4B, SBNO2, CTSC, LPAR6, FNBP1, PSMA1, GZMK, NCOR1, LBH, RALGDS, ZNRF2, NFKB2, ALPK1, ITGB7, GBP1, SRI, LAMTOR5, SP100, DCTN3, HELZ, LMNA, VAMP5, XCL2, ITPKB, KCNAB2, FMN1, EIF1AY, DDX3X, TMEM140, DNM2, SRGN, SNRPC, KLRG1, ICA1, RBM6, INPP5D, GPR108, LYAR, TNIK, DPY30, MAGED2, RGCC, IL2RG, UBA2, MAP3K5, IKBKE, B3GAT3, SRSF1, SDHC, ARAP2, ARL2BP, CD27, PFDN4, APOLD1, VIM, IFI44L, LIPA, CD74, GMFG, RAB27A, FMC1, ANK2, UQCRH, DGKA, AKR1A1, BATF, TUBB4B, RASA2, ZNF428, ARPC1B, JUND, TMUB1, ITK, CCM2, DNAJC4, CREM, PTGER2, CRIP1, GZMM, ATP5MC1, UBTF, INPP4B, ZNF580, YWHAH, HNRNPA1, MGAT1, BTG3, CHCHD5, BANF1, LYPLA2, CACYBP, WNK1, SGMS1, IL10RA, CNN2, ELF1, PPP2R5C, ETV6, ARHGAP15, RABL6, PPP4C, PRELID1, APOL6, COX5B, VSIR, ARIH2, PHB1, CD53, RAB24, PSTPIP1, AAMP, SNX9, PITPNC1, BLOC1S1, NMRK1, IFNGR1, ARIH1, LTA, PSMB7, MED15, PDE3B, NR3C2, TBX21, ERAP2, PTPN4, VDAC3, IRF1, ACADVL, FBXO34, SDHA, PARP11, MED4, EMC4, CCDC88C, RAP1GDS1, ETHE1, NGRN, TMSB4X, HLA-DRB5, AKAP17A, PTGER4, NME3, DBI, OSTF1, SMARCE1, TAF1D, CRTC3, DDX21, CSGALNACT1, VTI1B, SEPTIN1, IKZF1, MALT1, TXNL1, PSMB8, PDK1, CMC2, INTS10, ARPC3, IDH2, NOB1, DAD1, RAC1, HTATSF1, PPIA, AP3S1, SLC25A6, UBL3, ZNF395, AFF1, TNFSF13B, MTERF4, PPP1CC, CDC42SE1, PYHIN1, BZW1, STAT1, PEX16, NICOL1, SNRPG, LASP1, TRAT1, ECI1, SFPQ, SMIM29, SEM1, IER5, TRAPPC4, EIF3A, NDUFA7, HEBP2, CUTA, LAG3, MIF, FCMR, NAP1L1, FBL, CDIPT, CDV3, CHMP5, CBLL1, PRDM1, BUB3, MPC2, PASK, ENO1, TMC6, PPP4R2, TRAPPC3, CARHSP1, TMEM107, ETS1, DR1, SUSD3, TMEM160, CISD3, CDKN1B, SUMO2, ZNRF1, PQBP1, RCAN3, PLCG1, ATP5MF, VKORC1, MBP, FUS, PPP1R14B, RNF213, EHMT1, PARP8, CTSD, KCMF1, CFDP1, DBNL, IL27RA, CCL5, PLCL1, PA2G4, RTKN2, FOXJ3, ARLN, RIOK3, PTPN6, PUM1, SLA, POU2F2, SLAMF1, RBX1, M6PR, RNF216, RNASET2, ZNF655, SHMT2, DOCK2, SH3YL1, ENO2, TRAF1, JOSD2, RNPEPL1, DHRS7, PRDX1, N4BP2L1, FBXL17, BCKDHA, GZMB, HSPB1, NDUFAB1, BBIP1, PRDX3, SSRP1, PSME2, PTPN7, NUCB2, HDGF, KLF6, UBE2Z, TNF, PSMC2, ANXA1, UBE2K, FOXP1, ANXA2, VEGFB, RAP1B, PSMB9, SPATA13, EIF4A3, SUMO3, PTTG1, FAM110A, TMEM256, MBD2, ACTB, GLRX5, PTPRJ, IFNAR2, STN1, UBQLN2, SLC75A1, S1PR4, DHX9, LMF2, CASK, SUCLG1, PSMA4, AMZ2, CD44, PATL2, MICOS10, ZNF160, NFKB1, ILK, VPS4B, BNIP2, NXT1, SPINT2, NME2, GIMAP6, ELMO1, ATP5PB, TAGLN2, CALCOCO2, DDHD1, PSAP, HNRNPAB, CNIH1, CEBPZOS, IFI35, IL2RB, ALKBH7, RUNX3, KAT8, ARID5B, TAPBP, SECISBP2, WASHC3, DNMT1, BAZ1A, PMF1, P4HB, ADAM10, DDX3Y, IL32, ZNF267, TGFB1, MVP, MACF1, JAK3, PIGC, ALDOC, RBCK1, GNAI2, R3HDM4, TLN1, CUL3, MXI1, ANP32E, MAEA, DDIT4, NCOA7, USP10, FIBP, SLC66A3, INTS11, LAMP1, CLTA, CCS, H2AX, NR1D2, GSTO1, PLEKHJ1, MAP4, ARPC2, PPP2R1A, CEBPD, AKR7A2, G3BP2, BNIP3, LEF1, NOP58, PDCD5, STMN1, LDLRAD4, PSMB3, ZBTB1, NDUFS8, IRF2, SYTL2, SLC16A3, MYL6, GTF2H5, COX8A, RAB1B, FAAH2, SQSTM1, STIP1, SORL1, OST4, HMGN2, DDB2, HBS1L, SQOR, ABI1, PDE4B, PPP1R12A, SELPLG, CAPRIN1, LSM6, EXOC4, DDX50, UBE2L6, PSMB2, SH3BP1, IDI1, HIVEP2, CCNG1, COX14, GPR65, ATXN1, SKAP1, BEX2, ATP5F1C, REL, THOC7, GNB2, RELA, NIBAN1, FBLN5, LFNG, AQP3, BTG1, ATRX, REXO2, PLEK, ACTR3, PARVG, EIF4E2, PRF1, RHOF, TPP2, CAP1, CFAP36, NSMCE1, RBM8A, MPHOSPH8, SMARCC2, RTN4, CCR4, RAPGEF1, WSB1, MIS18BP1, STARD7, NDUFA6, ITGA4, TMED5, SIPA1, MYO1G, GATD3, CCDC28A, IKZF2, TAF7, VDAC2, ORMDL3, TPI1, PPP1R15A, TXNIP, NDUFAF3, PHLDA1, PDK3, TOX, CCDC167, DUSP1, NDUFB9, HADHB, DUSP4, U2AF1, RNF5, HMOX2, COMMD3, PCGF5, CNST, CD99, TMC8, NUFIP2, TNFRSF1B, PIK3R1, S100A10, HEXD, HPRT1, ZYX, B2M, NDUFA2, RBL2, TYMS, ANXA5, TENT5C, PHF1, ADSS2, SRP14, COX7A2, SEPTIN9, MED13L, GLRX, FKBP1A, TMPO, LMAN1, STAT3, SMCHD1, GPHN, SLC3A2, COX7B, TRAF3, MYG1, NOP10, RIPK1, TALDO1, CYC1, FLT3LG, PVRIG, NDUFV2, THUMPD1, SAMD9L, GLIPR2, GNA15, MGAT5, USP3, TMED9, NOSIP, FAM117A, ARHGAP9, RNF113A, ARL3, SH2D2A, CEBPB, LSM5, SAMD9, DENND10, CAPNS1, FOXP3, HERPUD1, LYPLA1, CEP57, TAB2, ZFP36, IL7R, RANBP1, RELB, OAS1, CD52, BUD31, IRF7, CD247, RPN1, ALOX5AP, THAP7, HSPD1, UPP1, SEPTIN7, MYL12B, TC2N, EIF3H, MOB3A, NUDC, ACTN4, SLC38A2, FBXW5, CLEC2B, UBE2N, ZMYM2, GALM, CCNY, RLF, CDC14A, CCNI, SLC2A3, PDIA6, PNISR, PNRC1, ING2, CD70, TWF2, ACTR1B, FLOT2, CSNK2B, HLA-DMA, PATJ, CD96, SNRPD3, ADSL, ST8SIA4, MZT2B, CD55, WDR54, ATP5PF, ATP5PD, TMEM238, CXCR4, SRP54, MGAT4A, ARPC4, HPCAL1, NDUFA13, LPIN1, CDR2, HLA-A, PLAC8, PDCD6, COX6B1, UQCRC2, PBXIP1, NHERF1, PYCARD, UBE2M, XRN1, CD40LG, PPM1G, NPM1, XAF1, CCDC107, KAT6A, UCP2, ID2, GIMAP5, SPCS3, YEATS2, GNAQ, C12orf75, PARP14, LAMTOR2, KDM5B, HSPA8, NBR1, CCDC92, UBE2S, MACROH2A1, KLF12, IMPDH1, PAK2, NDUFB2, NGLY1, ILKAP, MEA1, EED, TMEM9B, TNFRSF14, TNFRSF25, MT1E, GPS2, ACTG1, PSMD14, MDH2, CBFB, NDUFA1, CRTC2, FXYD7, DTX3L, PHTF2, DPP4, NEK7, ANXA11, P4HA1, NAXE, TBCB, PFKFB3, SETX, TNFRSF18, FOXO1, TSPAN14, CLK3, SMAD3, PCSK7, TM9SF2, TMEM230, SVBP, TUBA1B, VOPP1, KLF2, GPI, EIF4E, POLR2H, NDFIP2, GADD45GIP1, SERPINB9, GLIPR1, EPS8L2, TERF2IP, PTMS, CMC1, GNLY, COTL1, SASH3, UBE2I, TARS3, SIK3, ARPC5, DARS1, SIT1, TMEM50B, EIF5A, C21orf91, CTSZ, PSMD11, PAXX, NUDT1, RAD23B, RHOG, ERGIC3, RIN3, IRF2BP2, CDC42EP3, COPB1, VAMP4, ISG15, CCT2, NBPF15, NT5C, PCBP2, UBE2B, EIF3E, UFD1, TMEM147, TMEM109, UGP2, ANXA2R, TIGIT, NUCB1, SELENOH, CARD16, DUT, ZNF831, H4C3, GIMAP1, CHCHD2, HOOK2, ATF4, CMTM3, YTHDF2, BET1L, REEP5, TYMP, TMEM248, TSC22D3, MANF, CCT6A, MCL1, RASGRP1, TRIM14, CTSW, ERAP1, JPT1, ANP32B, CYB5A, NAMPT, ETFA, CALHM6, CDC25B, CORO1B, MITD1, COX16, PHYKPL, NDUFS2, CLEC2D, FERMT3, NECAP2, MDH1, ERH, SMYD3, UBE2G1, NHP2, PRNP, RAB5IF, ZBED11, OTUD5, TLK1, HERC1, S100A4, NDUFA8, MIA3, ESYT2, PHPT1, ITFG1, CIAO2A, SMAP2, ANAPC16, IMMP2L, IFIT3, ADGRE5, TCF7, STOM, CITED2, PIM2, CCT5, NFAT5, RCBTB2, TMEM131L, ALKBH5, CNIH4, PFKL, APEH, TAP2, GNG5, LGALS8, ATP1A1, SNRPB, EPS15, TMEM204, MAT2B, ATOX1, HNRNPA3, TNFSF10, KIF5B, GCSAM, IGFLR1, BSG, CLDND1, PSMD13, HABP4, RECQL, SARAF, CRYBG1, AKT3, PPP3CC, ANAPC11, TRAFD1, STT3B, CCDC91, EOMES, RB1, COX5A, SLFN12L, HOOK3, PFDN2, PML, PDCD4, OAZ1, IFNAR1, CD82, GZMA, RILPL2, GSPT1, BACH2, GSTP1, TNRC6B, H1-2, SEC13, SCML4, RNF145, SF3B6, ARHGAP30, HSBP1L1, NELFCD, SEPHS2, TOM1, ITGB2, DSTN, OLA1, SLC39A10, YWHAB, PSMA6, TOMM5, TADA3, CEP95, VAMP8, RASSF1, RHOC, H2AZ2, SH3BGRL, TTN, MATK, EIF5B, ELOC, MAP4K1, MYBL1, PHF19, PAM, ARMH1, SOD2, CD2, APOL3, XPA, ABT1, DBNDD2, THEMIS, MYDGF, ADK, NCALD, ABCC1, SPART, CMTM8, PSMD8, PFKP, CUEDC2, TRIM22, AKIP1, TRNAU1AP, SNRPE, MPRIP, TXNDC17, TRAPPC10, NUB1, MX2, CHMP2A, CDK17, BIRC3, GBP5, STK38, CDK2AP2, KRAS, LSR, BCL2, ABTB1, SP110, TBC1D4, RRP7A, SNX20, MSL3, BIRC2, YPEL5, CTLA4, OGDH, FKBP2, IAH1, PSMD2, SYNGR2, SFXN1, ARHGDIB, SRP19, SARNP, PRDX6, HLA-DPA1, ITGB1, G3BP1, USP33, ICOS, ARRDC1, HDAC7, ZFAND5, SLC44A2, CAPN1, PPP3CA, HOPX, KIAA0319L, MAZ, SURF4, TUBA1A, CMTM7, SAMD3, PBX4, MAPKAPK3, RNF187, IMPDH2, EPSTI1, CRLF3, DOK2, TMA7, PICALM, PKM, IL2RA, STING1, AUTS2, MTFP1, TOMM20, CKLF, PIM1, CIAO2B, NR1H2, EZR, CCT3, ADD3, PIM3, TRAPPC1, LSM3, ZC3H7A, CISH, GRK6, SEC61G, CLTB, TNFRSF4, ZCRB1, SERPINB6, PSMC3, RBBP7, BEX4, WDR83OS, LY6E, LSP1, STX8, NUDT5, PARP1, IRF3, EMC3, LINS1, SIAH2, CD48, SNX6, ZNF146, KDELR1, APOBEC3G, RTCB, AKNA, VDAC1, TLE4, SLFN5, SNX5, SIVA1, CHCHD1, ZNF24, TKT, HSPA5, RPP21, MARCKSL1, TSPAN5, CWC15, PIK3R5, ASXL1, FDX1, FDPS, UNC119, ABHD17A, NDUFS6, PSME1, GABARAPL2, UBXN11, TRPT1, SOD1, LDHB, UMAD1, NFE2L2, SATB1, GIMAP2, MAST4, IFI16, UQCRQ, ILF2, TRAPPC5, HSP90AA1, SEC11C, CYTIP, LIMS1, CD320, ATP2B1, TTC3, DNAJA1, TIMP1, STXBP2, SERINC5, TOR1AIP1, NCF4, STOML2, NUDT21, CD7, PLCL2, GYPC, RNMT, RAD21, SENP7, YWHAE, GAREM1, LGALS1, SNRPF, LPP, KDM4C, RAC2, TPR, ADTRP, STAT4, MORC3, SYTL3, SCP2, CDC42, HAPLN3, BMAL1, PTPN22, ERN1, MKNK2, IQGAP1, GPR174, ARL4C, KPNB1, EIF4A1, RAD51B, PPIB, ANKRD17, ATXN7L1, ADAR, HLA-DQB1, SAMHD1, CST7, PIK3IP1, IL12RB2, RAB8B, MX1, SAMSN1, S100A6, DCAF7, DYNLL1, PNP, TAP1, CRBN, CHMP7, WWP1, HDHD5, RAB10, DUSP16, ARL6IP5, STX16, CNPPD1, KLRB1, AKAP13, HMGB2, PCBP1, USP48, EIF6, IMMT, COX6A1, TPD52, DYNLL2, MOB1A, LCP1, PFN1, RBIS, RGS10, CCT8, TIAM1, H1-4, SIRPG, PTPRCAP, APMAP, OSTC, SELENOS, IFITM1, SNRNP40, CCND2, GOLGA7, LYSMD2, CHST11, PCLAF, PPP1CA, BBLN, HNRNPLL, PELI1, CD59, LAPTM5, ODC1, CTDSP1, MT1X, VPS13B, LTAP1, TESPA1, FAS, DNAJB9, HNRNPH2, RPA1, RAB3GAP1, IFI27L2, TRABD, TRIM4, CLK4, SMARCD2, PIP4K2A, TPP1, BST2, LYST, CCDC66, CD4, STAMBP, CLIP1, EGLN1, LDLRAP1, ZBTB38, APOBEC3C, NUP210, NCOR2, ARID4B, EGLN2, DHPS, MAD1L1, RSBN1L, FKBP8, ARHGEF3, PPP1R16B, SSR4, TBC1D22A, C1orf162, PLCB1, ATP6AP2, MAML2, PSMB6, PSMA3, CTSS, MAN1A2, UQCR10, IGFBP4, NDUFC1, CAST, HSPA1A, DUS1L, ZFP36L2, COX6C, ATG3, PERP, ICAM2, MYO1F, HSBP1, PSMC5, EFHD2, CDK6, MPZL3, IPCEF1, FMNL1, HUWE1, CEMIP2, HTATIP2, FTH1, KLF10, GLO1, PSMA5, PDLIM2, WBP11, THEM4, LPXN, FLNA, UBL5, AP2S1, POMP, GPR171, PHACTR2, TNFAIP3, SLC25A3, PEF1, CALCOCO1, CSK, RNF7, TNIP2, TES, USP15, PSMB4, PTK2B, TMBIM6, TUBB, TSPO, TOP1, CBLB, AK2, ZC3H12B, MAP2K1, H1-10, MZT2A, PPP1R7, CASP8, NDUFA11, MYADM, HLA-F, OSER1, HCFC1R1, MDFIC, COPE, PAICS, SSBP4, BCL7B, FBXW7, ATP6V0E2, GBP2, VPS4A, GOLGA8A, RNASEH2C, PLEKHF1, CARD8, COG5, SFT2D1, NUTF2, BABAM1, NCOA4, TMED2, TMEM106C, PRMT1, MTHFD2, MAT2A, S100A11, ZNF292, NAPA, COMMD7, DYRK2, ARID1B, HDAC3, RABGAP1L, CTSA, HIF1A, UTRN, TPGS2, HLA-DRB1, NDUFS3, XBP1, CCNDBP1, SFI1, HLA-DRA, RBPJ, TZMP1, ADH5, EIF2AK2, DUSP2, MYCBP2, FKBP11, CHD9, NASP, CD6, PABPC1, UBE2E3, DDT, ARHGEF18, NDUFB8, BUD23, MAF, SESN1, CHKB, POLE3, POLR2E, DNAJC15, SERF2, H2AC25, SUB1, ARID2, ID3, NFKBIZ, SSBP2, SDF4, MYC, RASAL3, TMEM35B, ATP5IF1, IL18RAP, TXN, DYNLRB1, VCPIP1, SNRPA1, ADRM1, BHLHE40, SUMO1, GLCCI1, BECN1, FXYD5, AHNAK, EHD1, BACH1, FAM162A, AURKAIP1, FGFR1OP2, SH3GLB1, PURA, POLR2L, ATP5MC3, CSDE1, GATA3, MPST, HM13, WASF2, TMEM123, NDUFS7, NARF, AKIRIN1, B4GALT3, UGCG, LTB, ALYREF, IFI6, PPM1M, PRKRIP1, DMAC1, LRPAP1, UBALD2, LETMD1, CKS2, HLA-DPB1, CD58, SUGT1, YWHAQ, MAF1, POLD4, SUPT16H, GRSF1, HAGH, BTG2, RNF220, MLX, PRKAR1A, CDC123, ZNF581, SPEN, RASA3, CHCHD10, KIAA0040, PFKFB4, LSM2, HNRNPM, ADAM8, TRIM69, PARK7, ANXA7
Column: jci-135-197266-s177.xlsx-S2A-Supplementary_Data_S2A_Complete_list_of_differential_genes_in_each_cluster_of_the_CD4_T_cell_umap

Paper: PMC12700542
